Paper: PMC3088088
Gene lists read by software from the paper's tables and supplementary files (Rummagene). Names were converted to human gene symbols, whatever the organism studied; row order is not kept.

Column: NIHMS269265-supplement-6.xls-Sheet1-Gene_Symbol
Caption: to be associated with regions that exhibited methylation differences between HGPS and BJ fibroblasts (**Table S2**)
Genes (1524): DLL4, TMEM171, RSF1, PRCD, KL, MECP2, PMP22, YWHAQ, FAM53B, SERPINB1, NEDD4, NUP155, TMEM14A, RALB, GABRQ, BZW2, NXT2, GNAQ, MAP3K3, ABCB11, CHERP, PEG3, CNNM3, RSPH4A, MRAS, DOCK2, ATP5F1D, IGSF21, OSBPL5, LGR4, BAZ2A, RASGRF2, ZNF664, EREG, ATP10D, PRRT1, EBF2, MT1M, H4C7, HADH, TBXT, TECPR2, SP4, LY6D, HLA-E, GBA2, HMX3, DBI, NMT2, CCNL2, ENTREP1, BORCS5, CASP2, FAM78A, ANKHD1-EIF4EBP3, CCDC68, KIF13A, SEPTIN8, PPT2, P3H3, STEAP3, AJUBA, SH3PXD2A, COLGALT2, CLDN2, CRK, GAB1, DVL2, TCF7L2, NECAB1, VSIG8, PALM2AKAP2, CCDC92, ST6GAL2, UBB, ISL1, CNTFR, HAUS3, RGP1, AVPR2, PCDHGC3, FOXD1, MECOM, GREM2, HDAC8, RAB5A, KCNJ8, UNCX, SYTL4, GPT, GPR162, SPRYD4, ZNFX1, RNF130, LRRC1, IQGAP2, NKX2-5, CLDN11, SDE2, CGRRF1, ZFHX4, DAB2IP, ADAMTSL4, CENPI, CINP, RCHY1, ADAMTS18, USP1, EVX1, TSHZ3, MARS2, SEMA7A, FZD5, G6PC3, TEAD4, OSBPL10, AP1S2, TRRAP, CNDP2, ARV1, CALR, PELO, PRTG, TMEM33, RNF128, BCL2L11, NCKAP5L, KYAT3, HEXB, FZD3, IFT140, SESN2, APOA5, HOXB2, FAM3A, GDNF, PON1, DDX25, IARS1, PLEKHG1, SLC6A1, PCCA, AR, SLC5A3, MAGEA4, HOXA5, TSC1, HOXA7, PER2, EPHB3, GLS2, FOXO3, MARK2, KLF9, TSPAN5, BSDC1, BCL2, EBF1, FAM47A, ABCB7, ANTXR1, PLAUR, PAQR8, PPM1J, U2AF2, PLEKHA7, MAPT, ONECUT1, NTF3, SERPIND1, TOB2, MARVELD2, TMEM187, CENPF, TMEM163, ZNF706, MET, ARFGAP2, ARID5A, MED10, RBM23, SQSTM1, H2AP, CACNG4, CTDSP2, GRHL3, SSPN, XRCC4, CEBPA, LIMD1, HOXB4, MTURN, TIMM8A, GAGE12J, PHAX, KCNMA1, CABLES1, GAB3, MAGEH1, AGPAT3, SLC20A1, PRDM8, PLEKHA4, KIAA0930, EIF4G1, RTL5, DENND2D, ZNF775, CNKSR3, CPT1A, NFIL3, ABCG1, DCDC2, LTAP1, TBL1X, SLC38A5, KCND3, UBAC1, BCL3, NMT1, ESAM, LYL1, DNAJA4, SENP8, DUSP6, CCNK, CDC42BPB, ZNF445, CLASP1, TTYH2, SEMA4C, ACOX1, OLFM1, RNF40, TNIK, MAF, BTBD3, ALDH1A2, NR3C1, TSACC, TUB, PRKAG2, AMOTL1, LRG1, CD8A, C1QTNF4, MKRN3, SHC3, CDH6, ALX3, TMEM94, FBXW5, OSR1, AHNAK, ATG13, STK10, GSTM2, BIN2, TUT4, ANKHD1, COLEC11, PUF60, PHOX2B, ANKMY2, PROX1, RASGRF1, DGAT2, MT1G, GALNT3, LAMB1, ZNF582, COL4A2, SLC22A3, UPF1, SPAG8, GPX4, PLA2G7, DHRS4L2, OLIG3, DLX5, GBA1, ITGB4, SRRM2, MYNN, DPYSL3, FGF13, EIF4A2, AMDHD1, RARRES2, ZCCHC14, LMO3, ZNF583, PHGDH, TSPAN13, TDRD10, TMEM109, RTL4, SPOCK2, GLCCI1, PLPP6, NDUFB2, ATF3, CELF2, TUT1, PPP1R36, LIMK2, SLC17A9, TSHZ1, CD68, MTA2, TNIP3, PCDH7, KHDRBS3, ZFP36, INKA2, CNOT9, CTTNBP2, ZIC2, PRRG4, EPAS1, TYRO3, RTCB, ADAMTS19, ACAA2, MIGA2, GUCY2F, SELENOF, TMED8, SLC17A7, PCNX3, TAL1, CNTN2, DLX1, GPR83, TTC13, NLRC5, UNC5C, SMO, AKTIP, PCDHGB6, CYP26A1, HDAC2, ZNF514, RIPK4, TGFB2, LYPD5, ZDHHC9, IDH2, BMAL2, GSX2, SATB2, PPP1R16A, CNNM4, GPER1, ANOS1, TACC1, GLTP, PITPNM1, NDUFA7, RNF146, SFT2D1, SLC39A9, RASAL1, SSR2, GPRIN3, TRIM14, STARD4, KMT5B, KLF4, BAG5, TPM1, FASN, EMG1, VPREB3, TBX18, IL2RG, TAFA5, PKP4, RNF141, DENND2B, DYNC1I1, CHORDC1, FBXO16, ERGIC1, BTF3, FMN2, PPP1R26, XKR6, PCSK7, PBX3, ZNF577, TTLL11, USP2, MGST3, AIG1, NSMAF, IGF2BP3, SPTAN1, PTCHD1, EHBP1L1, TMEM139, PSMC3IP, S100A10, STK17B, CHRNB2, H2BC9, TMEM243, BPHL, VN1R2, EXOSC7, PCDHGA10, PFN2, SSX3, LRP12, TBL1XR1, TNS3, GRAMD1C, PRADC1, ATP1B2, RGS9, TUBE1, CACNA1A, CSNK1G2, DYRK1A, TIGD2, SLC25A20, HLA-C, NSUN6, GPRASP1, PRPF19, FOXL1, IL15RA, EXOC8, SMARCD1, PHC1, ISM1, DCANP1, ZNF2, ETV6, SAMD10, NFKBIE, PRAC1, RAB11FIP2, POLR2H, PLCXD2, OAT, ATP11A, GPR101, ATP1B1, KDELR2, MEFV, SLC24A2, CUX1, KCNA5, FOXB1, UBE2E2, NRGN, JDP2, DNAJB5, CNNM2, UPF3B, STAMBPL1, PCDHGB7, SLC7A6, CYTH1, XYLT1, ABCG5, ZMYND10, NIPAL3, IFNK, ZNRD2, DNAJC25, LTB4R2, TOLLIP, FZD10, HOXB13, SLC24A3, GIPC1, IKZF1, CPD, LMTK3, GRK3, POLG2, CEP41, METAP1D, ZIC4, OSBPL3, SHE, IGF2BP2, MEOX2, THPO, HOXC4, FBXL16, HOXA2, PDE5A, UCHL3, AFAP1, PTPN4, UCP1, MT1A, HOXA13, AFAP1L2, DHRS3, BLOC1S2, SAFB, MGA, DPP6, RGS10, SWAP70, GSPT1, MANSC1, ITGA2, NRCAM, ZNF568, COL13A1, HOXB9, TENT5A, KCNA3, CNGA3, VPS13C, COL4A1, FLI1, TBX3, RBM4, UTP3, PKM, RASSF3, NAPEPLD, EXOSC9, TIMM17B, HDAC6, STOX1, F3, H3C7, SRSF9, GAMT, MAP3K11, AKR7L, PARP14, H3-3B, PIERCE1, HSPA8, UNC13D, VSIG2, ITGA1, RASGRP2, TRABD, RPL10, PKIA, TMEM176B, RTBDN, PHB2, PATZ1, TFAP2A, NHS, TBX15, H2AC17, MEST, RBMXL1, TTLL3, CCDC88C, ME1, ENTREP3, SLIT2, TSHR, CCT6B, TRAF3, THAP6, DDX5, BRCC3, C8G, GPR119, USF3, UBE2E1, GJB6, MRPL23, PTCH1, CYGB, HOXA3, MAB21L2, N4BP2L1, HOXC6, XPO5, USP9X, RIMS1, PPP1R12A, PPARA, ILRUN, GNG7, IFFO1, DIDO1, ZNF503, WNT5A, FTH1, ZCCHC9, MYF6, MAGED2, CEP95, COX4I1, ZFHX3, ACTN2, ADAMTS2, LRATD2, DNAJC6, KBTBD12, RAB9B, CCDC17, FN1, FAM120C, NKD1, DSCAML1, TMEM176A, CCT7, TRAM1L1, FBN2, SLC38A1, KLHL5, PLIN5, LSP1, LEF1, EIF4A1, EEIG2, HAUS8, NEXMIF, NPTX1, EMC8, MAFB, SOX17, TFAP2C, PJA1, ZCCHC12, RAD23A, R3HCC1L, TSPAN12, RPS6KA5, CIBAR1, PDS5B, CEP57, ABCC3, SSTR4, OTUD5, SASH3, SCRN1, PGS1, RRP1, OGT, GPR143, CDK18, SPATA6L, SEBOX, RBP4, NKX3-2, CHMP1B, SLC7A5, LRRC8D, THAP3, STK32C, EPM2A, TAOK3, PPP6R1, ZNF668, CFAP46, INA, GLCE, LY75, SACK1E, C12orf57, NFKBIA, ELK1, EN1, UBL3, JPH4, TMEM266, FAM81A, KCNIP2, LMAN1, MOCOS, AMH, PLEKHA2, FOXF2, ZNF217, GRIK2, STRN4, VAX2, MVK, HOXB7, ARRDC5, TCEAL5, GLRA2, STAT2, LHX9, GRIA2, COP1, PHKG2, MN1, MOCS3, PITPNM3, SETX, SDC1, RBM24, TPD52L1, CCT3, GRK5, PCDHGC4, DCC, MSMO1, ORAI2, CYB561, ST8SIA5, AP1G2, PON3, SQLE, ARL8B, TBX2, CYB5A, HTRA4, TKFC, TPD52L2, ENO1, RXRA, MESD, JADE2, PANK1, CBR4, SERPINF2, POU3F3, TFAP2E, NFE2L3, KLB, MRPL20, ZFAND4, CCBE1, PPP1R8, TIGD3, HS2ST1, ZDHHC3, INPPL1, ARL4C, ADCY5, KLHL34, IL10RA, POLH, PLEC, TP53I13, IRS4, PTGR3, LHX5, ZSCAN10, ZNF677, GJB2, FTSJ1, SOX15, TSC22D3, KLF8, TMEFF2, PTMA, GRID1, ARFGAP1, UCHL1, ZNF714, EZH1, GPR88, RAPGEF5, DHRS1, FOXC2, MSI2, CCDC38, LYSMD3, MED12, GNL1, STXBP6, GLRX5, SFXN5, BCL7A, ICAM1, SLC25A10, DPP9, MGARP, KIFC3, TCEAL1, UNK, YWHAH, METTL25B, ESR1, MACF1, STRN, RASSF1, WAPL, PROSER2, TMPRSS9, ZC3HAV1, MT1E, ZNF808, PAX6, HTATSF1, PRPF6, NEUROG1, GRIA3, ADGRA2, SIM1, CAMK2G, STAC3, SOWAHC, CCDC122, HOXB3, ZNF283, LHX6, SV2C, MRPL15, MTMR7, MYO18A, LRRFIP1, H2BC17, DDB1, CNTNAP5, MMAB, ARK2C, LACTB, MFHAS1, NFYA, PPM1H, SMAD7, GDAP1, SLITRK1, LYNX1, NUAK1, MAGI2, UTP4, OPHN1, JPH3, NPHP1, TLE4, DUSP5, PSMB3, LARP6, H3C11, IGFBP5, PTPN6, EIF4G3, PCDHGA11, PITX1, CAMK1D, GNG10, PRKCQ, CLMN, KCNK4, NEUROD6, PARP4, PPL, USP37, PIM2, PIGM, SLC41A1, FEM1B, ABCC5, MRAP, NFIB, CDK2AP2, ZIM2, MAPK8IP3, SIX1, HAND2, PCDH17, DAGLA, FOXG1, GPT2, BMP7, ENAH, FUOM, STARD5, CPN1, COA8, NCDN, LNX2, ZC2HC1A, DIP2C, ZNF830, XPO7, CPT2, LHX2, SNX24, POLR1D, CCDC106, KAT8, PAX8, TBX5, BRS3, MTCL3, TAMM41, APEX2, PFKFB3, HOXA6, OTUD3, LAMTOR1, SAMD15, COX5B, SORBS3, PITX2, GDF7, TSPYL2, LAPTM4B, MSX2, PLXNB2, GPRC5C, TTC7A, TGFB1, TDRD1, NAPA, B4GALT6, H3C12, SPRY1, MYF5, FRMPD4, DPM1, AKAP4, HOXA4, HOXB6, SLC44A3, CHTF8, NEUROG2, RBM38, MYO9A, GPR85, CLASP2, CD34, NF1, CRHBP, NCK2, ARL4A, PDK1, ATP2B3, SCML1, BHLHE41, FARP2, ATIC, PDE8B, L3MBTL4, PRICKLE3, PERP, EPHX2, SEMA4B, ZBED4, SCAMP3, NFIA, PAX5, PQBP1, WEE2, HSPA1A, GALNT2, ZC3H11A, QNG1, SHB, KIAA0319L, CBARP, DZIP1, CNN3, ABCG8, TPM4, ZNF646, CSNK1D, TRIM8, HTR2C, SACK1G, KAT7, NPAS3, MAMLD1, ATP6V1B2, MAN2B1, UBAP2, ZNF70, DNAI4, RHBDL3, MACROH2A2, BIN1, IGF2, INPP4A, HDAC11, RHOC, RWDD3, SESTD1, GREM1, BCKDK, SPRTN, HOXC8, ZBTB34, GAGE13, ARL8A, LCA5, PTGER4, ANKRD13B, SSTR2, FBXO31, LCN12, IBTK, OTX1, ESX1, SLC39A14, SMAD4, RFXAP, USP43, POU3F2, FOXL2, H2AC16, SOWAHD, LMO4, MIDN, ULBP1, ZNF615, RHOG, FLRT2, CEMIP, MPDU1, RILP, SPHK2, BCAS3, ZC3H4, FURIN, SKI, YBX1, TIAM1, BAHD1, BCL6, WDR83OS, TRIM36, FOXD3, GPR63, OTP, SETD3, HGSNAT, GAGE8, PRRG2, LRRC27, PLAU, EZH2, EPHX4, NAP1L5, DOK1, YWHAZ, FAM76B, PDP1, TMEM25, AGPAT5, VTN, RAB6B, SLC35H1, SSX2IP, ZSCAN4, SLC8A3, LAMP2, GIPC2, UBXN8, PSAT1, OTX2, SOX5, ACTG1, HOXB5, SOD1, SAFB2, EXTL3, TRPV4, TNNI2, CDCA7L, FOXD2, SPTBN2, RHOF, AIFM2, ZMAT2, PHKA1, SYP, PAX9, ASB4, RPL38, NPM1, FBXL20, NRG3, RGS12, CTBP2, CDC50B, SETD6, VMO1, TMEM184B, PDCD5, ACADS, ZNF502, SLC27A2, GPC6, AMPH, HOXA9, HEPH, TRIM46, TRIM44, ZNF598, FMNL2, ANKRD28, DSTYK, MSI1, FARP1, DIXDC1, BCR, FMNL3, WDR83, ABHD16B, MRPS6, IL7, APCDD1, TOX3, MAST1, CSTB, SIX3, SCARF1, SH3TC1, OARD1, IKBKG, PHF23, IGF1R, HOXA11, GLYCTK, GABARAP, FAM89B, ELF4, SYT3, HOXA10, AGAP2, TIMM22, MT1H, TMEM131L, FOXF1, COPG1, RBMX2, TRUB1, HTRA1, HAUS4, MTCL1, MYH10, ZNF287, PCGF2, ALG5, ATXN1, ZFAND2A, PCBP1, VAX1, CLCN2, HOXC5, NRAS, TMEM167A, FAM131B, RASSF5, PABIR3, RPS21, VAV3, GATD3, STAU1, MAB21L1, GPR34, TM6SF1, DYNLT3, SELENOO, CYP2E1, MAP3K14, ATP5F1B, ABL1, ALKBH3, PEX11G, FABP5, ZSCAN9, RPL18, RAB33B, NOCT, CRYBA2, ELAVL1, STK26, FBXL14, TRPC5, ACTRT3, CHRD, EDA2R, CLXN, SPOP, ZCCHC13, LRP5, ISG20L2, PROC, IER5, TTC9, BHLHE40, HS3ST3B1, B3GAT2, LAMP5, PARP6, FARSA, TBX4, KDR, SF1, HMGB3, PPP4R4, JAG1, LSM12, DACT1, AAMDC, HMGXB4, CCNJ, POMGNT2, TMEM132A, DNAJB6, C1orf174, BRWD1, PIK3CD, ZNF365, MADD, ERH, RPS28, SARM1, EXOSC8, RAX, CCNO, VSIG1, NOP9, PPTC7, HOXC9, H4C13, MEIS2, TUBB2B, HIP1R, TUBA1B, RHBDD1, CA8, DGKK, TMEM63A, UBXN10, ACOT9, HSPA2, PGK1, DUSP1, PRKCE, FOXK1, SHANK3, HOXD3, SUDS3, ZPR1, CLDN10, DPYS, HSPA1L, SH3BP4, P2RY1, CACNB3, ZNF532, ZZZ3, NXNL2, WDR70, PAX3, CERS2, RAB15, DAZAP1, CDX4, ARMCX1, LRRC32, SAMD4A, SMG5, MIER1, DUSP7, EVX2, GIT1, PLEKHG3, ANKRD50, EHD1, TMEM41B, MSRB1, CRAMP1, RRAGA, ERBB2, EFNB2, RASAL2, RTL8A, POLA1, TAFA3, C4orf33, TTYH1, RGMA, EGFR, EOMES, PCDHGC5, PARP10, PRR3, LPCAT1, PNCK, ACAP2, ARHGAP17, CSTF2, HOXB8, PDIA5, SLC35B3, ARL5B, SFRP2, GATA6, POLR2E, MTCP1, PUS3, CHST7, SYNE1, CLSTN1, ISL2, SEPTIN10, PLEKHJ1, SLC33A2, HOXD4, AWAT1, PCSK1, HHEX, PCDHGA9, ZDBF2, MMGT1, COL18A1, NR5A1, SLC12A2, AKAP14, GPRASP2, DISP2, PMM1, GALNS, APOF, MFSD1, GAB2, SPATA13, RIMKLA, ACTB, ACOT2, MLC1, GATA2, EPHB1, ABHD12B, FBXO10, UBAP2L, FAM20A, STC2, HS3ST4, ARMCX2, GPR155, UTP14A, POU4F1, IRS1, RAB39B, ONECUT2, ALDH7A1, HOXA1, ZIC1, SAMD12, PPP1R15A, TSNAX, TIFAB, KAZALD1, FAXC, SCAMP2, CITED1, TGFBRAP1, PTGES3, VASH1, STIM1, PCDH11X, TBC1D20, HPRT1, PTGER2, HOOK1, TLX1, GP5, MFAP3L, BEX3, LRFN5, H1-5, FKRP, UHRF1, ACVR1B, RFX1, UCP2, HEY1, HOMER2, KIAA2013, MEIS1, MOV10L1, PGAP3, LRRC4C, PHF20L1, DLG3, PFKFB1, ST8SIA1, AKIP1, ZC3H12A, TMEM37, CACNA1D, ESRRA, TSPAN31, TANC1, CENATAC, GRK2, USP18, FBXO4, PCM1, NDUFA1, ZNF703, HINT2, GRIK1, MAP1LC3B, TXNDC11, MLEC, LEFTY1, TRAPPC2L, CCDC186, FOXA1, PANK2, MYOD1, TMEM79, ABR, MOB3B, RTL3, GPRASP3, EMX2, RAB3A, MRPL12, DYNLL1, SPATA2, HGFAC, NT5M, APBB2, JPT1, SCLT1, HOXD8, DCAKD, GDF11, COL12A1, PGD, LPGAT1, SLC35A2, FOLR2, SFRP1, POU3F4, CHST11, CYP26C1, QSOX2, SF3A2, POLR1F, EPN2, USP11, RNF144A, G6PD, PDXP, GATM, HUNK, LOXL3, NOSIP, ATG4A, CFAP47, PRXL2A, EDF1, FBRS, MORF4L2, NUF2, PAPSS1, SH3GLB2, SLC33A1, PTHLH, EDARADD, DENND11, ARHGAP5, BAIAP2L1, A4GALT, MAL, CMTR1, RNF113A, NAA30, PSMA5, BAHCC1, KRTCAP2, MLLT1, SLC9A7, AMIGO2, PSMB6, FGF9, AGTR1, TOX, PLPP5, CDCA7, PSMD10, TRIB1, FBXL22, IGBP1, PGAM1, ELFN2, TRAF5, MRPS2, ATXN7L1, SCG3, FAM219B, BAIAP2, TLCD5, IRS2, FBXO32, LAS1L, PHYHIPL, CCNY, SLITRK5, SCAMP5, NKX2-3, CMTM4, ANKRD37, IRF8, EOLA2, KAT5, HEY2, SP6, DOK2, NFX1, RNASEH2C, DNAJC13, ZIC5, IRF2BP1, USPL1, UAP1, MPV17L2, ABHD17C, KCNK5, PCBD1, GRHL2, TRPC4, RNF44, KLF6

Column: NIHMS269265-supplement-7.xls-Sheet1-Gene_Symbol
Caption: contrast, methylation differences between HGPS-iPSCs and BJ-iPSCs were only found for 33 autosome genes (**Table S3**)
Genes (314): SOWAHD, MAGEB2, PFKFB1, APEX2, LAS1L, MAGEH1, SEMA4D, STK26, ZNF775, ANKLE2, SPANXN3, PDK3, HOXA4, MPP1, AIFM1, SNX12, SRPX2, SAMD12, BCL2L11, TMEM25, YIPF6, TBL1X, RAB39B, RTL4, SLC44A3, NT5M, PIGA, DGKK, TAF4, LAMP2, H2AC4, TTK, DACH2, NIPAL3, SIRPA, PEX11G, PSMD10, DAGLA, UPF3B, KLF8, XRCC4, PRMT6, HDAC6, SLC10A3, TMSB4X, HOXB8, TRPC5, TIMM8A, TMEM26, PIERCE1, ABHD16B, IKZF1, UBQLN2, ZNF365, CLMB, ADAMTS18, NNAT, RBM10, HELZ2, FHL1, NDUFA1, ZNRF1, FBXO7, RGS19, SH2D3C, TTYH1, SMARCA1, PHF8, OPHN1, TMEM63A, APOA5, TRABD, PLA2G15, BPIFC, DNASE1L1, P2RX2, MAGEC3, RAB33A, RHBDL3, MCF2, ABCB7, HTR1A, MT1H, GPC3, CDK9, TSPAN7, TDRD1, PISD, RNF113B, TNRC6C, SLC17A3, ZIC3, LAGE3, MT1F, CDK3, PIN4, TOLLIP, TPD52L2, HNRNPH2, DKC1, PIWIL1, SLC22A5, BLCAP, CEP95, ACOT9, PTGER4, ATP5F1E, RBMX2, INS-IGF2, CKAP4, HMGB3, GPR101, HTR2C, INSIG1, FGF13, HRH3, PCDH19, MAGIX, MMP9, RPL39, ACAA2, AR, MAGEC1, VSIG2, RTBDN, OPRL1, IL17RD, IRF2BP1, HS3ST3B1, CBLN4, FAM120C, ARHGEF6, HMGN5, HADH, DSCAML1, RPL10, UBAC1, ECH1, ZNF582, MT1G, TUBB1, MTMR8, TSPAN6, RGS12, HCN1, GGTLC2, TSC22D3, MEPCE, KCNE5, PITPNM3, SGMS1, SELENOO, HS3ST4, UBL4A, CCDC186, SPIN3, GLA, NSDHL, OFD1, TRAPPC2, BLMH, GLRA1, RTL8A, TTYH2, MRPL23, GPR162, PFKFB3, LSP1, ATRX, FGF14, H2BC3, SLC2A4, CSTF2, DIABLO, GRIA3, FZD10, PEX5, SMARCAL1, MRM1, ZNF41, GSPT2, TKTL1, RPL36A, USP11, IKBKG, SLCO5A1, FLRT2, ZDHHC15, MECP2, HTRA4, ZNF287, GRIK2, RPS6KA6, H3C3, BRS3, HOXA3, KIR3DL2, MAOA, H2AP, TMEM167A, NDUFB11, COL9A3, FRMPD4, PANK2, CETN2, ATG4A, GNAS, RNF113A, MTFR1L, ARMCX1, RNF144A, ZBTB46, CNNM4, SHROOM2, BTK, RAB9B, CHORDC1, TNNT3, PQBP1, GRIPAP1, CFAP47, IDH3G, CHST7, HTATSF1, KCND3, TPM4, CTNND2, RRAGB, TCP11, IGBP1, XKRX, DDX5, FAM78A, MAST1, NFIL3, GABRE, DNAJC25, NRGN, PTCHD1, CCDC17, R3HCC1L, TSPYL2, SRSF3, CHM, DMRT2, C4orf36, MRPS2, POU3F4, CLASRP, NKAIN4, CXorf38, PPP1R35, UPRT, PLXNC1, ZCCHC12, HTR2A, OTP, ZFAND2A, ARHGEF9, PHYHIP, COX7B, LHX5, FMOD, BMP7, PGK1, PTPRT, ZCWPW1, GDI1, PRPS1, UBE2A, IL13RA2, G6PD, TAFA5, AVP, LEFTY1, FBXO32, ZIC5, HIVEP3, SSR4, MSN, IGF2, ZPR1, HDAC8, INS, POLG2, SLIT2, C5orf15, ZC3H4, TIMM17B, PAPSS2, GLT1D1, RBMX, HOXB7, SSTR4, ADCY6, LAG3, ATP6AP1, STEEP1, OGFR, KCNQ2, NAP1L2, PDCD5, PTMS, GLRX5, OGT, GLYCTK, ZIC2, ADRA1D, TCEAL1, P3H3, PHKA1, ZC4H2, MMGT1, KIAA0930
